Paper: PMC10790351
Gene lists read by software from the paper's tables and supplementary files (Rummagene). Names were converted to human gene symbols, whatever the organism studied; row order is not kept.

Column: NIHMS1954792-supplement-3.xlsx-All_TFs-Ensembl_ID
Genes (1625): ATF1, SAFB2, ZNF558, ZBTB47, ZNF528, PRDM13, HSFY1, HOXB3, ZNF689, ZNF737, ZNF846, NFE2L3, CENPB, CENPS, ZNF550, ZNF682, ZNF596, ZNF567, ZNF746, CREB3L2, SIX2, ZNF155, ZNF514, ZNF672, ZNF668, VEZF1, ZNF543, SP100, ZNF687, ZBTB16, ZNF716, ZNF776, ZNF646, ZFP42, JRK, ZNF358, BBX, RXRG, ZNF334, FOXP2, NR5A1, KDM5B, PAX4, HOXC12, ZSCAN32, HOXD4, ATF7-NPFF, ELF4, ZNF446, ZNF300, FOXC1, ETV2, ZSCAN4, ZNF396, ZBTB7B, PRDM2, SCAND3, ZNF653, CSRNP3, ZNF75A, E2F2, ZNF428, CLOCK, EBF4, DMTF1, ELF5, ZNF257, GATA4, HIC1, PREB, HOXA1, SOX1, PBX4, HOXD10, NFATC4, GRHL2, ATF6, ZNF285, MYRF, DACH1, PRDM9, ZNF721, HAND1, ZNF532, SOX12, ZBTB43, ZNF571, LYL1, DUX4, SOX6, ZNF449, ZNF48, LHX2, TIGD6, ZIC4, ZNF45, ALX4, ZNF705D, GTF2B, TGIF2LY, ZNF695, PURG, FBXL19, ZIC2, ATOH8, HLF, ZBTB5, MEIS3, PLAGL1, ARNT, SPIC, ZNF146, HIF1A, ZNF576, SOX18, ZNF843, NANOGP8, ZIC3, ZNF169, LMX1A, TCF15, ZKSCAN7, DMRTB1, ZNF77, BCL6, FOXN2, NFXL1, IKZF1, CXXC1, ZNF852, ZNF714, GRHL1, DOT1L, IRF7, OVOL1, HOXD11, STAT1, HMX1, ZNF780A, RORB, TRPS1, ZNF780B, WT1, STAT4, MXD1, TTF1, ZNF66, NFIL3, PROX1, RXRA, BCL6B, MSANTD3, TCF7L1, ZNF777, TBX18, ZNF624, CARF, PTF1A, ZNF32, ZNF277, SOX21, SOX30, ZBED3, HSF4, SKOR1, AIRE, ZNF628, THRB, TSHZ3, ZNF609, SALL1, PATZ1, LHX3, NKX2-4, TET2, IRX3, ZNF438, ZNF385A, ZNF85, ZFP90, THAP1, PRRX2, ZNF80, ZNF559, ZNF433, PHF20, ZNF696, ZNF283, SHOX2, ATF6B, ZNF652, FOXD4, ZNF425, ZNF365, SP8, ZNF398, SEBOX, FOXK2, ZNF623, ZNF385C, ZNF407, PURB, TFCP2L1, FOXS1, ZNF462, HOXC10, YBX3, ATF3, CCDC17, ZNF8, ZNF383, ZGPAT, PBX3, ZNF500, ZNF704, ZSCAN18, ZNF329, ZNF552, RAX, ZNF280A, LCORL, LBX1, ZNF496, MAFF, PAX8, CDC5L, ZNF442, FOXJ2, ZNF484, ZNF691, ZNF761, ZBTB9, TBPL1, ZNF507, IRF5, ZFPM2, TCF7, CEBPG, EOMES, EGR3, E2F1, TSHZ1, FOXR1, PRDM1, ZNF827, ZNF730, LEF1, ZNF436, NFIX, CREB3L3, TEAD3, SCRT2, SNAPC5, BHLHE41, IKZF2, TCF20, GCM1, ZNF658, DBP, GLI4, DMRT3, ZNF501, ANHX, NR1H4, PGR, ZNF474, FOXG1, ZNF821, SP110, TGIF2LX, SNAPC2, ESR2, DBX2, ZNF493, ZNF93, SKOR2, BMAL2, ZNF773, MXI1, AHR, ZNF416, IRF9, HEY2, ZNF706, ZNF76, ZNF556, NR2F1, GLI3, IRF1, MIXL1, ZNF212, ZNF664, ZFY, HOXB7, ONECUT3, POU2F1, ZNF134, BATF2, TBX19, CPXCR1, ZHX1, CASZ1, ZNF343, HNF4A, ZBTB24, ATF4, L3MBTL1, EEA1, ZNF518A, ZNF648, CXXC4, ASCL5, DMRTC2, ETV3L, MNX1, ZNF782, ANKZF1, ZNF69, NR4A2, THAP7, ZFP92, HOXA11, ZNF717, ZNF33A, SMAD1, ARHGAP35, HOXB5, CEBPB, CTCFL, HMGA1, LHX6, RELA, ZFHX2, IRX2, ZNF585B, NFE2, VSX2, ZNF606, NEUROD1, CHCHD3, ZNF91, ZEB1, PRMT3, SATB1, TIGD2, BARX2, ZNF573, ZNF518B, PBX1, ETV1, ZNF92, PIN1, ZSCAN12, HOXC9, ZNF322, SP1, RFX1, CBLL2, TLX1, ZNF497, GFI1, SPIB, DLX3, ZNF490, NFX1, BATF, ZNF213, TBR1, ZNF487, POU2F3, ZNF580, POU3F1, ZKSCAN3, DMRTA2, ASCL1, ZNF441, ZNF701, NR5A2, ZBTB42, ZNF502, HES5, MAZ, HMG20B, SAFB, ZNF789, ZFAT, SPZ1, LTF, CEBPD, SALL2, ZNF229, FOXA3, HOXB6, PAX1, ZNF678, LCOR, MITF, ZNF274, ZNF548, HES2, MEF2D, ZNF440, MYBL2, GTF2I, LHX4, SALL3, ZBTB46, TGIF2, FOXF2, YY2, ZNF208, ZNF585A, FOXE1, TFAP2A, PRDM16, ADNP2, LHX1, ZNF563, ZNF764, ADNP, RBSN, SOX4, ZNF692, USF2, SRY, FOXD2, POGK, PRDM14, ZNF804A, VSX1, INSM2, ZNF736, BHLHA9, ZNF345, ZNF444, L3MBTL4, ZSCAN30, MBD3, BNC1, NPAS3, ZBED6, HAND2, ZNF324, ZNF251, ZNF524, ARGFX, BHLHE23, SETBP1, MTERF3, ASCL4, ZIC5, MNT, NCOA2, ZNF511, PPARD, PITX1, MAFA, YBX1, ZNF28, ZNF551, ZBTB44, PRDM6, SP5, NFATC1, CENPT, NR2F2, ZNF772, HNF1A, HES3, RFX8, L3MBTL3, E2F6, JUN, TAL2, NRL, RFX2, ZBED1, ZNF878, TIGD4, ZNF775, ZIM2, THAP10, ZBTB39, ZNF197, POU4F2, DNTTIP1, BACH2, ELK3, ZNF845, CENPA, ARID5A, EPAS1, ZNF266, BSX, PLAG1, KLF13, ZNF561, TCFL5, ZBTB18, ZSCAN10, HES4, LHX8, ZNF660, GBX2, FOXD4L5, NKX6-3, VAX2, DMRTA1, ZFP14, ZNF829, ZSCAN25, ST18, ZNF24, FOXP4, GBX1, CUX2, BAZ2B, ZNF519, ZNF226, IRF6, GRHL3, ZNF793, THAP9, ZBTB21, OTX1, VAX1, ZNF607, ETV7, ETS2, TBX21, ZNF292, HOXA4, ZNF141, ZNF184, E2F4, TBX6, ISL2, TFAP4, TFCP2, ZBTB8B, BCL11B, SOX7, FOXD4L3, ESR1, ZNF774, ZNF324B, TBX20, ZNF541, ZNF598, ZBTB7C, ZNF250, E4F1, HES7, ZNF320, ZNF792, ZNF831, E2F7, ZNF649, ZNF443, SIX1, ZBTB14, CDX2, TIGD5, ZNF414, MECP2, ZBTB17, FOXB1, ZNF579, ZNF71, ZNF347, SCML4, GLYR1, NR1D1, ZNF404, ZNF132, FOXN1, GATA3, ZNF888, FOXD4L1, FIZ1, ZBED4, ZBTB45, ETV5, ZNF510, RARG, ZNF480, ZNF875, ZFP37, SREBF1, GZF1, ZNF594, EGR2, ZNF555, ZNF671, TBX3, ZNF143, TIGD3, FOSB, HES6, ZBTB8A, ELF1, ETS1, ZNF785, RFX7, ZNF253, ZNF597, TCF23, RARA, ZNF766, VDR, SREBF2, RHOXF2, SMAD4, NR2C1, GATAD2A, NEUROD4, DPRX, SETDB2, ZNF280D, ZNF791, TFAP2C, SOX11, THAP5, EMX2, TSC22D1, NPAS4, ZNF654, ATOH1, ZFX, FEZF1, NKX2-5, ZNF516, PRDM8, ZNF35, ZC3H8, ZNF14, POU3F4, PITX2, BARHL2, ETV3, ZNF34, ZNF81, ZXDC, NR2C2, MEF2A, STAT2, ZNF142, ZSCAN5C, DNMT1, MAFK, ZBTB7A, ZNF684, ZNF174, ZNF784, ZKSCAN1, ESRRG, NKX6-2, PRDM10, PRDM4, ERF, MYF6, THAP6, ZNF181, KLF8, LEUTX, NR6A1, MYT1, ZNF727, EVX2, KLF17, ZNF879, ZNF2, TLX3, PKNOX2, OLIG1, ZNF267, MEOX1, MYF5, ZNF112, TFE3, IRF3, HMX2, HOXD9, SCRT1, GATAD2B, SCX, HOXB9, BAZ2A, ZNF611, ZNF311, ZNF16, ZNF426, KDM2B, ZNF350, EBF2, MYOD1, ZSCAN1, SOHLH1, REL, GATA1, TMF1, KMT2A, ZNF554, SKIL, CUX1, SLC2A4RG, BMAL1, ZNF529, ZNF688, HOXC13, NFYA, ZNF432, VENTX, DMRT2, ZFTA, HOXA10, MBNL2, IRX1, ZNF613, POU6F1, SGSM2, NRF1, ZNF669, DRGX, NKX2-3, DEAF1, E2F5, ZNF804B, ZNF544, ZNF677, ZNF445, TBX15, ZNF526, MBD4, TWIST2, ZBTB35, ZNF30, ZNF799, ARID2, GTF3A, ZHX3, ZNF568, NFIB, SPDEF, MBD1, RAG1, TERF1, ZNF341, NANOG, ZNF577, ZNF326, TBX4, ZBTB49, FOXI1, EN1, LHX9, ZNF107, GMEB1, RFX6, SMAD9, HESX1, CAMTA2, RORA, TFEC, HIVEP2, JRKL, ZHX2, NR1H2, MAF, CRX, ZNF513, SOX2, ZNF619, TEF, POU3F3, GLI2, ZMAT4, ZNF605, ELF3, ZNF207, ZNF419, CREBZF, ZBED11, ELK4, NOTO, ZNF135, STAT5A, HOXC4, ZNF587, ZNF281, CPEB1, AHCTF1, MEIS2, TET3, TFAP2E, FOXA2, TLX2, SOX5, NAIF1, ARNT2, CREB3L1, MZF1, TBXT, ZNF333, OLIG3, ZFP64, SALL4, GSC, YY1, ZNF256, RUNX3, PLSCR1, ZNF565, ZNF575, ZNF880, ZFP69, ZNF750, NHLH2, HDX, ZNF121, ZNF205, ZNF284, ZNF865, MLXIP, ZBTB10, POU3F2, NHLH1, FAM170A, JAZF1, ZSCAN29, NR1D2, ZNF410, TP73, POU1F1, HSF5, ZNF367, GTF2IRD2B, GLI1, ZNF41, ZBTB12, ZNF835, ZNF473, RAX2, HOXB1, ZNF280B, NKX3-2, GLIS2, XBP1, BATF3, FOXM1, MSGN1, ZNF768, ARX, MTF1, ZSCAN22, PROX2, ZSCAN20, IRX6, MESP1, FOXB2, TOPORS, STAT5B, ZNF491, FOXH1, SATB2, ZNF557, HHEX, RBPJ, CXXC5, DLX5, FOXI3, KDM2A, HOXD1, RLF, ZNF599, ZZZ3, EHF, HOXC8, ZBTB41, ZNF282, ZNF471, CC2D1A, RARB, ZNF740, MLX, ZSCAN5A, SP4, HOXD3, ZNF486, MLXIPL, CREB1, TEAD4, ZNF182, ZNF268, ZFP82, NKX2-6, HOXB4, ZNF536, HNF1B, ZNF19, ZNF587B, CCDC169-SOHLH2, ZNF783, NFYC, JDP2, PPARA, IRX5, MESP2, ZNF235, NPAS1, MYSM1, ZNF614, ZNF408, ZNF892, NKX1-2, PAX3, ZNF615, MBD2, FEZF2, DZIP1, ZXDA, OLIG2, ZNF805, ASCL2, ZNF732, ZNF319, WIZ, ZNF451, DBX1, ZFPM1, ZSCAN23, E2F8, ZNF70, FIGLA, SP7, ZKSCAN5, EMX1, NR4A3, ZBTB6, DACH2, NR2E3, ZFP30, PAX7, NR2E1, BRF2, TCF4, ZNF177, ZNF217, ZNF629, ZNF844, NR3C1, ATF5, SIX5, ZNF202, FOS, ZSCAN26, SOX10, ZKSCAN8, PRR12, ZNF700, ZNF589, SP3, ZNF641, RXRB, ZBTB25, ZNF705G, JUNB, MXD3, ARID5B, TSHZ2, POU5F1B, POU4F1, SOX17, THAP2, KLF3, ESX1, OTX2, ZNF724, ZBTB48, KLF11, NFIA, ZNF286A, RELB, RFX5, ZNF574, ZNF620, TBX10, ZIC1, FERD3L, NOBOX, ZNF763, PHOX2B, ZBTB32, SKI, MAFB, ZNF621, MYB, ZNF225, DUXA, ZNF439, ZNF397, ZNF709, KLF6, ZSCAN31, ZNF816, ZNF521, GATA5, AKAP8, ZNF586, POU6F2, ZMAT1, SHOX, TRAFD1, PCGF2, ZNF200, ATF7, ZNF546, DMRT1, ZNF302, MSX2, ZNF837, BACH1, ZNF527, SOX9, KLF5, KLF1, MYC, ZNF239, RORC, ZNF728, TFDP1, BNC2, FOXI2, ZNF331, SMAD5, IRF8, ZNF470, CBX2, ZNF830, THAP12, GSX2, HMGA2, USF3, ZNF679, ZGLP1, NKX2-2, HMGN3, YBX2, NR1H3, ZNF676, HOXD13, ZBTB2, CEBPE, MGA, NEUROG2, ALX1, SOX15, TERB1, TRERF1, ZNF485, FOXL1, ZNF98, FOXK1, SNAI3, ZFP28, STAT6, SNAI1, TFAP2D, SON, TEAD2, CDX4, HOXA3, NR2F6, ZNF114, PURA, ZNF260, MTERF4, ZBTB4, NFKB2, SOX13, ZNF618, ZBTB26, NKX3-1, ZNF354B, MSX1, ZNF786, FOXJ1, HOXA5, FOSL1, MYPOP, PEG3, MYCL, ZNF600, PAX2, ARID3C, ZNF570, ZNF384, ZNF627, ZNF366, ZNF787, LIN28B, NFE2L1, KAT7, ZNF23, ZSCAN5B, TBPL2, EGR1, NACC2, SIX3, POU2F2, STAT3, ZNF157, JUND, XPA, ZNF771, ZNF273, SP2, UBP1, ZNF148, BHLHE40, ALX3, ZNF423, ZNF354A, ZNF429, DMBX1, SOX3, PBX2, ZFP2, LHX5, MSANTD1, ZNF699, NME2, AHDC1, HEYL, THAP11, PPARG, ZNF90, ZNF569, HSF2, PRRX1, MYNN, ETV6, ZNF765, MTERF2, NR1I3, ZNF639, NFATC2, DDIT3, ZNF530, ZNF483, FOSL2, ZNF248, ZNF718, ZNF616, SIX4, MYCN, FOXD4L6, ZNF800, ONECUT1, OTP, KCNIP3, HIF3A, EN2, AKNA, CDX1, NEUROG3, HOXD8, ZNF675, THYN1, MKX, NCOA1, PAX5, ZNF506, GSC2, HINFP, POU5F2, ZUP1, NFE2L2, ZNF814, ZSCAN21, ZNF468, FOXF1, ZNF175, POU4F3, RBPJL, ZNF224, ZNF22, ZNF572, ZBTB20, NR3C2, ZEB2, ZNF662, HOXC6, SPEN, ZNF512B, ZNF823, ZNF711, ATF2, ZNF547, ONECUT2, MSC, ZNF790, IKZF4, GABPA, ZNF75D, MAX, ZNF735, HSFX1, REXO4, ZNF233, ZSCAN2, ZNF680, THAP8, NKX2-1, NCOA3, DLX6, ZNF683, ZNF136, ZFP69B, ZXDB, ZNF581, ZNF770, ZNF7, GATA2, SIM1, ZNF430, ZFHX4, MBD6, EGR4, ZNF713, ZNF707, IRF4, ZNF454, HOXC5, HOXA2, ZBTB40, ZNF708, ZNF227, ZFP3, PA2G4, ZNF100, ZNF17, TCF7L2, AR, ZNF431, ZBED5, ZFP62, PKNOX1, PCGF6, ELF2, ZNF778, DPF3, ARID3B, RUNX2, BHLHE22, ZNF25, KLF14, ASH1L, NANOGNB, DLX4, FOXO3, ZSCAN9, PRDM5, ZNF316, ZNF37A, ZNF813, SIX6, NPAS2, AHRR, KIN, ZNF492, MYT1L, NEUROG1, ZNF560, SP9, TBX5, ZNF503, ZNF195, ZNF230, NEUROD2, PITX3, SOX14, SP6, HOXC11, ZNF540, TGIF1, FLYWCH1, ZNF180, ZNF236, TBX22, ZNF10, DR1, ZNF287, ZNF512, ZNF337, ZBTB1, FOXO1, PRDM15, RUNX1, FOXA1, ZNF395, MTF2, NFKB1, NKX1-1, HIVEP3, MAFG, MYRFL, ZNF566, ZNF99, TCF12, FOXD3, MEOX2, TIGD1, ZNF670, SNAPC4, TP53, ZNF710, KLF9, ZNF850, ZNF418, THRA, DRAP1, ZNF578, CEBPZ, NKRF, PHOX2A, ZKSCAN4, PHF19, HES1, TCF3, CENPX, RREB1, MYOG, ISL1, HOXA9, ZNF562, FOXO4, HSF1, BCL11A, RHOXF2B, SP140L, HNF4G, ZBTB37, ZNF420, LIN28A, ZNF644, ZNF747, ZNF564, ZNF667, ZNF610, REST, ASCL3, ZNF215, ZNF703, ZNF479, ZNF189, ZNF223, FOXP1, HIVEP1, BPTF, TCF24, ZNF394, ZNF592, GFI1B, GTF2IRD2, ZNF335, ZNF836, ZNF318, PROP1, ZNF385D, ZNF549, HOXD12, OSR2, NKX2-8, GMEB2, KLF4, ZNF726, TBX2, ZNF469, SOX8, ZNF222, HOXA13, ZNF697, ZNF385B, KLF16, FOXQ1, ZNF417, ZNF362, FOXD1, ZNF891, ATOH7, UNCX, ZNF304, PHF21A, FLI1, ZNF391, HSFX2, ZNF276, NKX6-1, ZNF808, ZNF33B, MSANTD4, RBAK, ZFP41, EBF1, GCM2, SRF, NR0B1, ZFP91, FOXJ3, ZNF346, ZNF154, ISX, ARID3A, ZNF705B, MEIS1, BARHL1, ZNF608, ZBED2, ZNF12, SIM2, FEV, ZNF232, KLF10, USF1, ZNF467, ZIK1, SMYD3, KMT2B, ZNF57, SOHLH2, TBP, ZNF674, GLIS3, ZNF133, SPI1, ZIM3, EBF3, SMAD3, ZNF354C, TCF21, KLF15, ZNF729, TFDP2, TPRX1, DLX1, KLF2, THAP4, ZNF583, ZNF626, PAX9, IKZF5, ZNF26, HOXB2, ZNF138, ZNF160, CREM, ZNF101, ZNF681, PAX6, FOXD4L4, ZNF534, TP63, RHOXF1, ZNF460, CAMTA1, ZNF221, MYBL1, CREB3L4, ZBTB22, TFEB, E2F3, ZNF517, ZNF20, ERG, ZBTB11, ZNF461, ZNF860, ZNF84, SP140, ZNF705A, MEF2C, ATMIN, TEAD1, POU2AF1, ZNF43, GLIS1, KCMF1, GPBP1, LIN54, FOXL2, FOXN4, HIC2, HLX, HOXA7, IRF2, NR4A1, GATA6, ZNF853, OSR1, ZNF234, NEUROD6, TBX1, SETDB1, HMG20A, ZNF263, KLF12, CGGBP1, TERF2, ZNF74, RBCK1, ZBTB34, ZNF79, ZNF211, ZNF841, THAP3, ZNF124, HMX3, GSX1, NFIC, GTF2IRD1, GLMP, FOXN3, TAL1, ZSCAN16, AKAP8L, TET1, IRX4, ZNF883, ZFHX3, ZNF165, CSRNP2, RFX4, SCMH1, MECOM, BHLHA15, MTERF1, FOXP3, KLF7, REPIN1, PDX1, LMX1B, PRDM12, FOXO6, CTCF, ZNF3, HELT, HEY1, EVX1, BARX1, ZNF595, ZNF749, CHAMP1, ZBTB3, ZNF382, OVOL3, ZNF296, TFDP3, ZNF219, CREBL2, HOXB8, INSM1, NFAT5, IKZF3, CREB5, ZNF415, ZNF584, ZNF625, AEBP2, NFYB, ZNF317, TIGD7, HOXA6, LBX2, ZNF630, ZNF254, ZNF83, ZNF214, OVOL2, HMBOX1, ZNF18, FOXE3, ZNF665, ZNF44, ZNF275, ZBTB38, ZKSCAN2, ZNF280C, CSRNP1, DPF1, NR1I2, SNAI2, PLAGL2, HOXB13, SRCAP, ZNF264, TFAP2B, DLX2, ZFP57, CIC, POU5F1, AEBP1, ESRRB, CEBPA, ZNF140, ETV4, FOXC2, PHF1, ZBTB33, GPBP1L1, HBP1, ZNF525, TWIST1, ZFP1, FOXR2, ELK1, HSFY2, ZNF655, ZNF582, NFATC3, CREB3, RFX3, MXD4, ESRRA, ZNF488

Column: NIHMS1954792-supplement-3.xlsx-All_TFs-HGNC_symbol
Genes (1628): PKNOX1, ZBTB6, GLI4, FOSB, TEF, SPIC, NR1H2, ZNF529, ZNF266, SIX1, SCRT2, GSC, WIZ, DLX6, ZNF891, ZNF154, TFAP2D, GFI1B, ZNF483, NEUROD2, ZNF195, RFX7, CLOCK, ZNF23, PHOX2A, NFATC4, ZNF232, ZSCAN5C, GTF2B, ZNF500, MAZ, CBLL2, ZNF33A, DLX5, FOXA2, ZNF574, AEBP1, ZNF592, JAZF1, ZNF391, ZNF493, MTF1, FOXO1, LCORL, PPARA, ZNF184, SLC2A4RG, PHF20, HMX1, NPAS1, MYF6, ZFP1, HES5, GABPA, LHX3, ZNF491, HOXB6, CARF, ZNF35, BHLHE41, HES7, ZNF675, ZNF692, ZNF436, SOX10, ZNF236, BHLHE23, ZNF880, TEAD2, POU3F2, TGIF2, KLF15, ETV2, RXRG, ZEB1, ZNF695, SOX9, ZNF200, ZNF669, ZFP3, DUX4, ETS1, NR1D1, ZBTB14, OSR2, EN2, ATMIN, ZNF662, VEZF1, CUX1, CREB1, ZNF280A, ONECUT1, ARHGAP35, ZNF665, GATAD2B, JUND, SMYD3, TIGD2, KLF4, PAX5, ZNF559, NR4A1, THRA, HMG20B, MBD4, ZNF441, AHCTF1, HIVEP2, ZFHX3, NKX2-5, SNAI3, SMAD9, NFE2, IKZF5, SALL4, VDR, USF1, POU6F1, ZNF428, FOXO3, FOXF1, ZNF148, DMRTC2, RBSN, NCOA2, ZNF25, ZFTA, BNC1, RFX5, NR2C1, CUX2, ZNF709, FOXR2, MSANTD4, ZHX3, ZNF609, SRF, TFDP3, ZNF16, DRAP1, KLF12, ATF5, ZNF480, BCL6B, TP73, PITX2, ZNF888, ZNF747, ZNF644, DMRT2, POU2F2, ZKSCAN3, ZNF384, ATF6B, ZBTB4, ZNF479, ZBTB33, ZNF354C, NHLH1, LIN54, ETV7, YBX3, BAZ2A, L3MBTL1, POU5F2, HMG20A, PATZ1, MYB, FOXE3, ZNF324B, TBX20, ZNF727, DZIP1, MAFF, PRDM16, E2F8, GMEB2, RAX, FEZF1, TBX1, NFYC, KLF10, ZNF595, EVX1, ZNF99, ZNF134, PHF1, TET2, USF3, MAFA, ZNF44, HNF4A, ZBTB10, LTF, TCF21, STAT6, ZBTB46, NRL, ZNF230, ZFX, MNT, CREB3, ZSCAN31, FOXD4L3, ZEB2, ZNF729, FOXE1, TBX18, ZNF396, NR2E1, RREB1, ZNF141, ZNF7, MSX1, SCX, KLF6, SETDB1, HIC1, TCF24, HHEX, ZNF24, RUNX3, ZNF385C, SOX4, SOX18, PROX2, FOXI1, ZNF780B, PEG3, FOXD4L4, TCF7L1, DUX3, ZNF90, MTERF4, RARB, HOXC10, RFX3, HNF4G, ZBED5, DMBX1, PIN1, RARA, TFDP1, ZNF253, ZNF841, ZGLP1, LMX1A, GLMP, NKX2-4, MYC, TEAD1, ZNF217, ZNF219, ZNF275, STAT5B, ZNF264, IKZF4, ZSCAN23, ARX, ZNF852, TCF7L2, CPEB1, ZNF274, SAFB2, ZNF551, HES3, ZNF700, ZNF17, ZSCAN32, BACH1, TBX5, ZNF613, ZNF214, BSX, GATA6, FERD3L, IKZF2, FOXI2, MEOX2, ZFP92, THAP11, MBD3, ZNF521, POU2AF1, NKX2-1, GLIS2, CAMTA2, HEYL, ZBTB11, SMAD3, ZNF408, BHLHA9, MAF, ZBTB17, ZNF28, NKX1-2, SIM1, HSF5, OTX1, ZNF439, CDX4, PLAGL1, CASZ1, ZSCAN21, CREM, YBX2, PRRX2, ZNF287, ZNF146, ZNF829, ZNF486, VAX1, SOX12, ZBTB32, HSFX1, JRKL, NFE2L1, THAP4, ZNF597, ZNF211, ZNF774, AEBP2, FOXG1, TIGD1, PROP1, NR2F2, DACH1, NR1I3, ZBED1, FOXA3, ZNF616, ZFP62, CXXC5, CBX2, ZNF347, ZNF721, ZNF350, ZNF19, ZNF749, ZNF474, GATA3, MNX1, ASCL3, SREBF1, NR1D2, ZNF816, HOXB1, NEUROD6, BARHL2, ZIC4, MEIS2, AIRE, ZNF276, ZNF496, RUNX1, ZNF205, LIN28B, RXRA, SOX5, TRAFD1, ZNF561, ZBTB41, FOXQ1, ZNF175, ZNF684, ZNF620, PRDM15, ZFHX4, HOXB3, FOXJ1, KLF11, GTF2IRD2B, ZNF518A, ZBTB47, ZBTB7B, ZNF133, BHLHE22, ZBTB8B, ZNF117, ZNF519, HOXA1, KLF13, EMX1, ZNF683, ZNF652, BPTF, ZNF22, L3MBTL4, ZNF808, ETV6, TAL1, ZNF606, STAT2, KIN, HSF4, MEIS3, ZNF10, ZKSCAN8, GATA5, ZNF598, CDX2, ZNF564, POU3F4, ZNF513, STAT3, KAT7, ZNF585B, ZNF570, TBX10, ZNF581, TBX22, RELB, TGIF2LY, ZNF69, HEY1, ZNF728, IRX1, RELA, HOXA2, E2F3, ELF5, ZNF100, ZNF135, ZNF354B, CENPA, FOXC2, ZNF549, LIN28A, IRF6, PRDM13, ZBTB37, TLX3, ASCL2, FOXK2, HOXD4, ZNF594, MSC, CSRNP2, ZNF71, ZNF438, LEF1, ZBTB12, ARNT, DLX4, SCMH1, ZNF418, EN1, ISX, HSF2, NFIX, BCL6, SOX21, ZNF664, ZNF75A, ZNF473, ZNF324, EEA1, BAZ2B, HLX, ZNF837, ZBTB21, ZFP69B, HSFY2, IRX4, NPAS3, HOXD8, ZNF182, ZNF711, NFYA, ZNF345, HOXA13, ZSCAN12, TFDP2, GLI3, SNAI2, ZNF619, MYPOP, ZNF92, ZNF615, ZNF653, VSX1, SOX6, CCDC17, ZNF707, MTERF1, NPAS4, SIX2, ZNF547, SOHLH2, SIX6, ZNF793, HOXC12, THAP10, ESX1, NR2E3, NKX1-1, ZNF84, ZNF567, FOXK1, FOXD1, DBX1, SALL1, ZNF835, LHX9, ZNF516, ZNF732, ZBTB9, CDC5L, DUX1, ZIC2, ZNF776, ZNF107, ZNF524, KLF9, PITX1, OVOL2, OLIG1, OVOL1, CREB3L3, XPA, DUXA, NFATC2, FOXA1, ESRRA, ZNF300, SP4, HOXD13, ESRRG, MITF, POU4F3, HAND1, DEAF1, ZNF487, ZNF668, MAX, ZSCAN1, NKX2-6, ZNF429, GFI1, ZIM2, OTX2, ZNF679, PCGF6, ZNF365, DMRTA2, MECOM, SP2, ZNF112, LHX2, HEY2, SAFB, ZNF48, EOMES, TIGD4, ZNF705A, ZNF701, RLF, KDM2A, MYSM1, POU1F1, TP53, GMEB1, NR1H3, ZNF607, MYOG, HOMEZ, EPAS1, ZBTB48, NFATC3, NFATC1, ZNF555, SOX30, CXXC4, ZNF136, ZNF563, ZNF845, RBAK, ZFP14, DLX3, OLIG2, SETDB2, THYN1, MXI1, ESR2, ZFAT, ZFPM1, HIF3A, MTF2, SALL2, SNAPC5, THAP6, ZFHX2, FIZ1, HIF1A, ZNF831, MAFK, PLAG1, ZFP41, ZBED4, ZNF621, ZBTB18, RHOXF1, GATA2, CREBZF, MAFG, SREBF2, ZNF213, SP1, SPIB, RBCK1, NR2C2, EBF4, ELF4, FEV, GBX2, ZNF385D, IRF7, ZC3H8, TIGD7, BMAL2, SP9, ZNF284, ELF3, FOXS1, HAND2, ZUP1, ZNF703, HLF, DNMT1, PRDM14, NCOA1, REXO4, ZNF320, ZNF292, ZNF512, MESP2, ARID3C, ZNF672, ETV5, KLF8, YBX1, SETBP1, CENPS, SIM2, ZNF562, ZNF430, ZNF576, REPIN1, ZZZ3, ZNF746, CREB3L4, JUNB, ERF, ZNF740, ZFPM2, ZNF460, ZNF311, PRDM9, CEBPE, ZBED2, ZNF66, HBP1, ZHX1, FOXN3, TCF23, SON, ZNF580, ZFP28, SP6, ZBTB5, NFAT5, GTF2IRD1, THAP9, TOPORS, TSHZ2, SNAPC2, PAX3, HMBOX1, ZNF239, ZNF571, ZNF469, HOXB13, ZNF140, TBX3, ZNF98, ZNF572, ZNF778, ZNF646, SATB2, IRF5, ASCL5, ZNF341, ZNF267, ZNF541, IRF1, DPF3, ZNF540, CEBPZ, ZNF497, PRDM12, MSX2, TWIST1, ZNF70, BATF3, CREB3L1, ZBTB49, ZNF165, ZNF518B, MTERF2, ZNF43, HDX, ZNF296, NFKB2, SP5, ZNF335, ZNF420, SOX8, PDX1, RUNX2, ZNF93, PGR, SHOX, NOTO, DMTF1, ZNF735, ZNF189, POU4F1, ZNF445, MSANTD1, PAX6, ZNF174, ST18, ZNF860, BHLHE40, AKNA, ZNF512B, ZXDA, KLF2, INSM2, ZNF235, NANOGP8, PPARD, FOXL2, TBX19, ZNF181, NR1H4, ZNF132, SRY, HOXA10, ARGFX, NFIB, NR0B1, NEUROG1, IRF4, ZBTB2, CEBPB, FOXD3, HOXB4, ZNF417, ZNF730, KLF17, NKX6-3, DMRTB1, ZBTB20, ZNF682, ETS2, SPEN, ZNF468, KCNIP3, ZNF764, TET3, RHOXF2, AKAP8L, TGIF2LX, FOSL1, ZSCAN20, ZNF587, MIXL1, THAP12, ZNF416, HES1, ZNF30, MBD2, SCRT1, ETV3, KLF7, ZNF658, ZNF790, PRR12, THAP7, GATA1, ZNF304, ZFP91, ZNF511, ZBTB44, CSRNP3, ZNF610, ZNF566, KMT2A, HOXD3, ZNF488, NFX1, FOXP3, ETV1, BNC2, NCOA3, HOXD10, ZNF552, SP7, ZFP57, ZNF605, AHRR, FEZF2, ZNF717, ZNF273, MYBL2, IRF3, ZNF282, SP100, E2F2, ZNF654, MBD1, SEBOX, SMAD5, FOSL2, ZNF699, NANOG, PRDM6, HOXC6, ZBTB39, SKIL, ZNF628, PHF21A, TBX4, DNTTIP1, GPBP1L1, ZNF676, MEF2A, FOXN1, ZSCAN18, ZNF268, ZNF326, TIGD6, BRF2, IRF9, PRDM1, ZNF319, SPDEF, LYL1, NKX6-1, SIX5, TP63, GRHL3, TCF7, REST, ZNF142, FOXF2, ZNF366, ZNF485, ZNF766, ZNF83, ZNF775, ZNF678, MEF2D, SOX2, ZIM3, FIGLA, HMX3, POU3F1, ZNF649, PBX2, MTERF3, TAL2, ZNF648, ZNF8, PAX1, ZNF121, ZNF560, ZSCAN22, GSX2, ZNF227, ZNF169, PURG, SMAD4, TIGD5, NR3C1, FOXM1, THAP1, ZBTB26, ZNF426, HOXA3, GLI2, ZNF470, ZNF726, NR4A2, FOXJ3, HOXC13, CPXCR1, LHX4, IKZF3, CTCF, CHAMP1, ZKSCAN1, E4F1, TBR1, ZNF805, CXXC1, ZNF614, ZSCAN16, ZNF451, ZNF358, ELK1, OLIG3, DMRT3, ETV3L, PRDM10, BMAL1, ZNF394, FOXD4L6, ZNF787, NPAS2, FOXD2, THAP5, ZNF558, HOXA7, MYF5, MYBL1, ZKSCAN4, AR, ADNP2, ZNF705D, ZBTB38, SPZ1, E2F5, RXRB, ZNF777, POU2F1, ZNF432, ZNF625, TCFL5, ARID3B, ZNF26, ELK4, ZNF705B, ZNF585A, ZNF596, KLF14, KLF1, EMX2, TFEB, ZNF543, BARHL1, SALL3, NANOGNB, HOXC4, TSHZ1, ZNF3, ZNF382, ZNF398, ZBTB22, NKX3-1, BARX1, KDM2B, OVOL3, ZNF761, NFXL1, TBX15, ZNF697, PAX8, CIC, FOXP2, ZNF461, ZNF736, INSM1, ZKSCAN2, E2F6, TCF15, ZXDB, EBF1, ZNF222, ZNF526, MLXIPL, CAMTA1, TCF12, MEF2C, LBX2, DBP, SOX13, SOX17, ZNF322, NEUROG2, ZNF462, XBP1, ZNF780A, ZBTB16, ALX4, NR1I2, ZNF202, TGIF1, ZNF443, FOXI3, ZBTB3, GBX1, HOXD9, STAT5A, HNF1A, ZNF844, ZNF713, FOXJ2, ZNF331, MKX, GRHL1, SOX15, FAM170A, ZNF550, GRHL2, MXD4, LHX5, FBXL19, ZNF74, CREB3L2, ARID5A, E2F4, NFE2L2, ZNF584, ZNF639, SKOR2, CTCFL, ZSCAN2, NHLH2, ZFP64, PHOX2B, IRX2, ZNF578, TBX2, ZNF362, SP8, ZNF624, ZKSCAN7, IRX3, ZNF773, ZNF786, TBPL1, ZNF484, ZNF823, PRDM4, ZFP30, ZNF506, LEUTX, ATOH1, FOXO6, NEUROD4, ZNF800, DPF1, MYRFL, ZBTB34, EBF3, ZIC1, ZNF260, KLF3, GTF2IRD2, PRMT3, GTF3A, ZNF688, CHCHD3, FOXC1, DDIT3, TFCP2L1, ZNF501, TTF1, OSR1, STAT1, ZSCAN26, PAX7, ZNF407, ZNF395, ZSCAN29, ZFP2, ZNF687, ZNF846, ASH1L, RFX8, SOX1, WT1, SKOR1, ZBTB45, RBPJ, TLX2, PPARG, POU5F1, ATF6, DACH2, TBPL2, NOBOX, GZF1, GSX1, SOX7, ELF1, CENPT, LMX1B, ZNF510, ZNF114, HMX2, ZNF254, ZFP37, ATOH8, ZNF573, ZNF223, ZNF257, HOXA9, YY2, FOXP4, ZNF629, ZNF883, ZNF554, MYOD1, RORC, IKZF1, ZKSCAN5, ZHX2, ZNF248, ZBTB35, ZNF415, ZNF865, ZNF2, TFAP2A, EGR2, UNCX, HOXA6, NR6A1, ZNF850, ZNF397, ARNT2, ZNF623, POU6F2, ZNF737, GLYR1, POU5F1B, NFE2L3, HINFP, ZNF784, TIGD3, HIVEP3, RORB, TBP, SHOX2, SCAND3, ZNF333, BATF, ZNF630, ZMAT1, MLXIP, ZNF225, SKI, NAIF1, UBP1, GLIS3, DMRT1, ZNF517, BBX, DPRX, RFX1, HOXC9, ZNF696, SNAPC4, ZMAT4, ZNF530, AKAP8, TFAP2B, DR1, ZNF12, ONECUT3, AHDC1, EBF2, ZNF724, ZNF532, NR2F1, HNF1B, TCF4, ZNF879, ZNF212, SIX3, ZNF568, NFYB, POU4F2, ZNF101, FOXB2, THAP8, ZNF502, RHOXF2B, ISL2, ZNF286A, HIVEP1, ZNF792, ZNF280D, ESRRB, ZNF77, ZNF546, ZNF440, ZBED6, ZNF329, KLF5, HOXB9, VENTX, ZNF507, FOXB1, PAX9, ZNF503, PA2G4, MZF1, ZNF814, MBD6, RARG, ARID5B, NR4A3, ZNF514, SOX11, ZNF226, PITX3, NKX3-2, ZNF583, ATF7, ZNF704, ZNF770, ZNF536, DLX1, FOXN2, ZNF804B, NKX6-2, ZNF527, GPBP1, PURB, PRDM2, ZNF215, KDM5B, ZFP90, HOXB7, NEUROD1, GATAD2A, FOS, FOXN4, TSC22D1, ZNF875, TCF3, CEBPA, ZNF582, HOXD11, ZNF714, ZSCAN4, ZNF302, ZNF799, SPI1, ZNF444, NKX2-2, ZNF471, ZNF681, ZNF691, ALX1, ZNF20, FLYWCH1, ZBED11, ZNF334, ZNF813, ZBTB7A, GLI1, THAP2, ZNF155, ZNF85, EGR1, OTP, RAX2, NFIL3, NKX2-8, ZNF557, ZNF641, ZIK1, CSRNP1, ZBTB8A, ZNF525, KLF16, ZNF343, ZNF772, TFEC, BACH2, SOX3, ZNF419, KCMF1, SP140L, ZBTB24, ZNF442, ZNF587B, POU3F3, ESR1, FOXD4L5, ZNF32, ETV4, ZNF45, VSX2, PRDM8, TFCP2, PAX2, ASCL1, TFE3, FOXD4L1, ZNF853, PBX3, ZNF467, HSFX2, NFIC, HOXC5, ZNF544, POGK, ZBED3, ONECUT2, CGGBP1, ZNF318, SNAI1, E2F7, LHX1, ZNF586, ZSCAN9, EHF, ZBTB42, PLAGL2, ZNF579, ZNF548, GCM2, ZSCAN5A, ATF3, ZNF626, MYRF, NR3C2, ZNF765, ZNF414, ZNF354A, ZNF37A, ZNF234, MECP2, ZNF124, ZNF143, ADNP, FOXP1, PROX1, ZNF710, RORA, ZNF75D, ISL1, FOXR1, ZNF281, HMGN3, ZNF660, SP110, ZNF256, ZNF677, ZNF431, ATF1, TFAP4, ZNF383, ZNF670, MBNL2, ZNF674, ZNF608, MGA, PLSCR1, ZNF367, FLI1, MEIS1, TERF2, ELF2, ZNF385A, ZNF14, VAX2, CDX1, ZNF410, ZNF449, TRPS1, NRF1, MYCL, MSGN1, HOXA5, HOXD12, ZNF57, MSANTD3, ZNF280C, ATOH7, ZNF667, ZNF221, MESP1, ZNF706, HOXB5, ZNF763, ZNF785, LHX8, BARX2, ZNF404, PBX4, RFX6, MAFB, ZNF490, ZNF843, ZBTB7C, NR5A2, HMGA2, ZNF180, ZNF821, HES6, ZNF337, ZNF789, ZNF283, IRF2, ZNF783, RBPJL, TBX21, ZBTB43, ZNF197, ZGPAT, EGR3, CENPX, SP3, ZNF600, ZNF250, MYNN, ZNF771, ZNF708, ZNF577, ARID3A, NFKB1, TWIST2, ZNF446, L3MBTL3, TEAD3, ZNF224, ZNF433, POU2F3, CRX, STAT4, TFAP2C, HELT, TET1, AHR, ZNF589, JRK, EGR4, ZSCAN25, TMF1, FOXO4, ZNF618, ZXDC, NACC2, DOT1L, ZNF277, MYT1, THAP3, ZFP42, ZNF575, RFX4, MEF2B, HOXB2, USF2, CCDC169-SOHLH2, ZIC5, DBX2, HOXA11, ERG, HOXC8, CEBPG, HSF1, ZNF346, DMRTA1, PAX4, HOXD1, TBX6, ZBTB40, ZFP69, ZNF229, NEUROG3, ZNF556, ZNF804A, SGSM2, PURA, LCOR, ZNF41, GLIS1, ZNF385B, BATF2, TFAP2E, ATF2, ZNF528, GATA4, RFX2, ASCL4, YY1, ZNF599, GTF2I, ZNF689, SOX14, ZNF655, ZNF454, DRGX, PTF1A, IRX5, NKX2-3, ZNF138, TSHZ3, SATB1, SMAD1, CENPB, CREBL2, RAG1, ZNF208, ZNF878, ZNF34, ZNF76, ZNF177, IRF8, ANHX, ZNF425, REL, TBXT, FOXL1, MXD3, ATF4, ZNF91, ZNF569, ZNF79, IRX6, ZFY, BHLHA15, NR2F6, BCL11A, MYT1L, ZNF782, ZNF207, BORCS8-MEF2B, NR5A1, BCL11B, ZSCAN30, ZNF280B, HOXA4, NME2, TPRX1, ZBTB1, TERB1, ZNF830, PBX1, FOXH1, ZNF716, HESX1, ZNF718, ALX3, ZNF251, ZSCAN10, ZIC3, CEBPD, TERF1, ZNF233, ZNF423, ZNF611, SRCAP, ZNF836, ZNF81, JUN, ZNF160, ZNF534, ZNF492, DLX2, ZNF827, E2F1, GCM1, JDP2, LBX1, ZBTB25, ANKZF1, ZNF705G, HES2, ZFP82, SOHLH1, KMT2B, TEAD4, ZNF80, ZNF750, ZNF285, NKRF, NFIA, HMGA1, PCGF2, HES4, PKNOX2, ZNF671, ZNF33B, SCML4, MYCN, ZNF316, TCF20, MXD1, PRRX1, HIC2, ZNF627, TRERF1, THRB, ZNF680, ARID2, SIX4, ZNF791, MLX, TLX1, FOXD4, MEOX1, CC2D1A, EVX2, SP140, ZNF263, ZNF768, ZSCAN5B, HOXC11, ZNF565, LHX6, PRDM5, HOXB8, CREB5, PREB, ELK3, ZNF157, GSC2, ZNF18, HSFY1, ZNF317

Column: NIHMS1954792-supplement-3.xlsx-Retinal_TFs-Ensembl_ID; NIHMS1954792-supplement-3.xlsx-Retinal_TFs-HGNC_symbol
Genes (113): TBX2, EBF2, TFAP2A, EBF4, MEF2D, OTX2, POU6F2, NFIA, MYT1L, RB1, SOX12, TLE4, PTF1A, IRX1, ONECUT2, RXRG, PRDM1, SOX2, PBX3, FOXN4, SATB1, TLE3, EBF3, PROX1, IRX2, SATB2, NR4A2, IKZF1, NEUROD4, TBR1, BARHL2, ID1, RORB, NR2F2, ISL2, DLX2, NEUROG2, VSX2, ZIC2, GADD45A, MYT1, ONECUT3, GFI1, NR2F1, HES1, LHX9, SOX8, ID3, NFIB, IRX4, CRX, ISL1, THRB, NEUROD6, BTG2, ZEB2, WT1, KLF7, OLIG2, TFAP2B, EBF1, BHLHE22, ASCL1, CASZ1, LHX1, RAX, SIX3, POU4F3, EOMES, SOX9, PRDM16, IRX3, SIX6, IRX5, MEF2C, PLXNA4, NKX6-2, RAX2, PIAS3, NR2E3, TLE2, NOTCH1, NHLH2, POU4F1, BHLHE23, DLX1, KLF4, ONECUT1, SALL3, HES5, TLE6, THRA, HES2, RORA, ZFHX3, ATOH7, HEY2, TLE1, PAX6, TLE5, NEUROD1, SOX4, NRL, ZFHX2, ZFHX4, IRX6, TFAP2D, MEIS2, ESRRB, SOX11, POU4F2, SHH, NR2E1

Column: NIHMS1954792-supplement-3.xlsx-Retina_enriched-ensembl_ID; NIHMS1954792-supplement-3.xlsx-Retina_enriched-gene_name
Genes (125): IMPG1, ANKRD33B, UNC119, RRH, GNAT1, C7orf33, ARR3, ZNF593OS, KCNB1, LOC122455340, AIPL1, CACNA1F, ROM1, GUCA1A, NRL, GPR179, FAIM, RP1L1, RTBDN, CABP4, RLBP1, NRG4, OPN1MW3, MAK, LRIT3, GNGT2, GNB3, GABRR3, FABP12, GUCA1ANB-GUCA1A, NR2E3, OR6B3, CPLX4, RP1, PDE6G, STX3, FSBP, CACNG5, RBP3, STK35, CLUL1, THSD7B, CRB1, KCNG4, SAG, SLC24A1, RD3, RHO, CRX, KCNJ14, RS1, LRIT1, PRPH2, GNGT1, PDE6A, CABP5, GRM6, GABRR1, SGIP1, RGR, CNGA1, ANKRD33, PPEF2, GNB1, PDE6C, HCN1, RAX2, GNAT2, OPN1LW, PROM1, TMEM237, PSKH2, EYS, LACTBL1, TIGD4, GUCA1C, GUCY2F, CABP2, PDC, GUCA1B, FRMPD1, PDE6B, GRK7, RORB, PCARE, TULP1, KCNV2, PDE6H, VSX2, LBHD1, PRCD, RDH8, SLC1A7, CACNA2D4, SERINC4, EXOC6, FAM161A, ZMYND19, ESRRB, RCVRN, GUCY2D, CNGB1, MPP4, NPVF, TMEM244, SMIM40, TMEM215, OPN1MW, IMPG2, FAM169A, GLRA1, MATN1, LRIT2, GRK1, MSI1, SAMD7, OPN1SW, WIF1, LHX4, UBAP1L, FRMPD2, RAB41, GABRR2, ANO2, KRABD2

Column: NIHMS1954792-supplement-3.xlsx-Amacrine-ensembl_ID; NIHMS1954792-supplement-3.xlsx-Amacrine-gene_name
Genes (45): GAD2, C1QL2, MPHOSPH8, PAX6, SLC6A9, BEX1, HTRA1, SLC6A5, CHAT, SLC5A7, SLC6A11, TFAP2A, LUC7L3, MGARP, GLRA2, DNER, ZNF593OS, SPOCK3, TFAP2C, BEX2, DAB1, HLF, GAD1, NOVA1, YWHAB, JPH4, SLC32A1, EBF3, RMND5A, RTF1, SNU13, SNCB, CTSF, BASP1, MARCKS, NRXN2, BEX4, CBX5, TFAP2B, RCN2, C1QL1, ANKRD12, SLC6A1, GJD2, SLC18A3

Column: NIHMS1954792-supplement-3.xlsx-Bipolar-ensembl_ID; NIHMS1954792-supplement-3.xlsx-Bipolar-gene_name
Genes (52): CPNE9, PRKCA, SYT2, VSX1, ISL1, GNG13, SEBOX, SCGN, GPR179, NETO1, GABRR1, GRM6, NEUROD4, PRKAR2B, LACTBL1, VSX2, PRDM8, LRRTM1, NYX, KRTAP5-1, CASP7, SERPINI1, TMEM215, AANAT, CCK, VSTM2B, GRIK1, HCN4, IRX6, KCNG4, CAMK2B, PCDH17, CHRM2, CABP5, CA8, OTX2, LRTM1, CRHR1, SPOCK3, CABP2, ERBB4, GABRR2, SOX6, CLN6, LHX3, SLITRK5, PCDH10, IGFN1, PLXDC1, COL11A1, NNAT, TACR3

Column: NIHMS1954792-supplement-3.xlsx-Cone-ensembl_ID; NIHMS1954792-supplement-3.xlsx-Cone-gene_name
Genes (70): KIF2A, RABL3, MYL4, ISL2, SLC17A7, GPR151, AHI1, IFT22, IMPDH1, TULP1, PLAAT1, CC2D2A, NPTX1, UBE2Q2, CALB1, RAB41, HK2, GNGT2, CNGB3, KGD4, DZIP3, PARP1, OPN1LW, ARR3, SCAMP1, ANKRD12, GUCA1B, MAP6, GUCA1C, ARL4D, P3H3, PEX5L, ECT2, CPLX4, H2AC25, UBAP1L, CAMK1D, PDE6H, OPN1SW, GRK7, CTBP2, SLC24A2, AGPAT3, OR2AJ1, RC3H1, MEGF9, DDB1, NME1, GPATCH1, ZNF326, GNB3, RCVRN, MRPL14, LYPLA1, GUCA1A, ANKRD33, TAPT1, RAX2, RGS9, TAFA3, CNGA3, DDX10, OPN1MW, DLG4, OR2AG1, SLC38A3, GNAT2, RD3, PDE6C, CHRNA3

Column: NIHMS1954792-supplement-3.xlsx-Horizontal-ensembl_ID; NIHMS1954792-supplement-3.xlsx-Horizontal-gene_name
Genes (35): CHRNA6, USP17L7, CALB1, LHX1, ZNF593OS, PROX1, SCRT2, SLC29A4, CXXC5, CNTNAP2, AKR1B1, SEPTIN4, KCNJ2, SEPTIN7, VAT1L, CACNG3, CIROP, LNP1, ONECUT2, FAM246C, RORB, SLC4A3, ONECUT3, PRDM13, HMGN3, YWHAQ, GJA10, C1QL1, NAT16, ONECUT1, DBP, HTRA1, GPR88, NPAS4, TLE4

Column: NIHMS1954792-supplement-3.xlsx-Muller-ensembl_ID; NIHMS1954792-supplement-3.xlsx-Muller-gene_name
Genes (25): RLBP1, FABP7, TRH, CNMD, NUDT4, MT1E, DIPK1C, ABHD12B, RRH, WIF1, PRSS35, SEC14L3, STAC2, NFIB, NPVF, LIX1, CLRN1, PTN, HES1, METRN, GATB, CRABP1, RGR, KRT40, FRZB

Column: NIHMS1954792-supplement-3.xlsx-RGC-ensembl_ID; NIHMS1954792-supplement-3.xlsx-RGC-gene_name
Genes (56): ELAVL2, SULT4A1, SCG5, NEFM, MLLT11, EEF1A2, L1CAM, SPOCK2, PCP4L1, AHNAK2, CEND1, SCN1B, MAP7D2, TMEM97, DMTN, STX1B, NEFH, KIF5A, KIF5C, FASN, DHCR24, SYT4, CLEC2L, RTN1, RBPMS, NRN1, POU4F1, SNCG, CPLX1, SCRT1, APBA1, ARHGDIG, SLC17A6, EPB41L1, DIRAS1, PNMA6A, TAGLN3, VSNL1, POU4F3, SLC6A17, NEFL, MYO5A, NCS1, EPB41L3, ELAVL3, ACHE, STMN2, SV2A, KIF3C, THY1, FGF12, PRPH, POU4F2, TTC39A, FABP3, ACOT7

Column: NIHMS1954792-supplement-3.xlsx-Rod-ensembl_ID; NIHMS1954792-supplement-3.xlsx-Rod-gene_name
Genes (78): PDE6A, KCNJ14, GLP2R, PITPNM3, ESRRB, GNAT1, CHST3, RCVRN, OR5P2, SH2D1A, GLB1L2, CLUL1, USP2, UBXN4, RAX2, PPEF2, ROM1, SAG, GRAMD2A, FRMPD1, RNF207, PPARGC1B, HMGN1, DHRS3, ZAN, YPEL2, AQP1, DISC1, GUCY2F, CNGA1, OR5P3, ZFP36L2, STX3, SUSD3, FSCN2, ST3GAL1, EBPL, GNB1, GUCA1B, GPSM2, NR2E3, PRPH2, NRL, CDR2, SELENOK, PDE6B, SPINT4, TNFAIP3, PLEKHF2, ZNF283, IMPG1, GNGT1, SAMD11, ST8SIA1, ELOVL4, REEP6, ZFYVE28, PLEKHA2, FAIM, CCN4, RHO, CABP4, TCP11, FHIP1A, LAPTM4B, ZFYVE26, LENG8, MEF2C, SMIM40, RBP3, SLC24A1, CNGB1, FAM161A, PCBP4, PLPP2, PDE6G, NT5E, ARL3
